Gene lists read by software from the paper's tables and supplementary files (Rummagene). Names were converted to human gene symbols, whatever the organism studied; row order is not kept.

Genes (24): AMBRA1, BCL6, CD28, CD46, CTLA4, DROSHA, DUSP10, FANCA, FANCD2, FOXO3, FOXP3, FUT7, IFNG, IL4I1, IRF1, KAT5, LAG3, MDK, PLA2G2D, RAB5C, SOCS1, TGFB1, TOX, VSIR
Column: jciinsight-8-172658-s010.xlsx-Supplemental_Table_2-Treg
Caption: Supplemental table 3

Genes (2372): A2M, AAK1, ABCA1, ABCC5, ABCD4, ABCE1, ABCF1, ABHD2, ABHD3, ABL2, ABRACL, ACADVL, ACAP2, ACIN1, ACP2, ACP5, ACSL1, ACSL4, ACTB, ACTG1, ACTN1, ACTN4, ACTR3, ADA2, ADAM17, ADAM9, ADAP2, ADCY7, ADD1, ADD3, ADGRE5, ADH5, ADI1, ADM, ADRB2, AFF1, AFF4, AGFG1, AGO2, AGTRAP, AHI1, AHNAK, AHR, AHSA1, AIMP1, AKAP10, AKAP9, AKR1B1, ALCAM, ALDH1A1, ALDH2, ALDH7A1, ALDH9A1, ALKBH7, ALOX5AP, AMD1, AMDHD2, ANAPC11, ANKFY1, ANKH, ANKRD12, ANKRD13D, ANKRD17, ANKRD22, ANKRD28, ANKRD36C, ANKRD9, ANKS1A, ANLN, ANP32B, ANP32E, ANPEP, ANXA1, ANXA2, ANXA4, ANXA5, AP1B1, AP1S2, AP2A2, AP2B1, AP2S1, APBB1IP, APC, APH1A, APLP2, APMAP, APOBEC3A, APOC1, APOC2, APOE, APOL3, APOL6, APPL1, APPL2, APRT, AQP9, ARAP1, ARAP2, AREG, ARF6, ARFGAP3, ARGLU1, ARHGAP12, ARHGAP18, ARHGAP21, ARHGAP26, ARHGAP4, ARHGAP5, ARHGDIA, ARHGEF1, ARID1A, ARID1B, ARID3A, ARID4A, ARID4B, ARID5B, ARL1, ARL4C, ARL5A, ARL6IP1, ARL6IP5, ARL8B, ARMCX3, ARPC1A, ARPC2, ARPC3, ARPC4, ARPC5L, ARRDC3, ASAH1, ASAP1, ASH1L, ASPH, ASPM, ASXL1, ATAD2, ATAD5, ATF3, ATF5, ATF6, ATF7IP, ATM, ATN1, ATOX1, ATP13A3, ATP1B1, ATP2A2, ATP2B1, ATP5F1A, ATP5F1B, ATP5F1E, ATP5IF1, ATP5MC1, ATP5MC2, ATP5MC3, ATP5ME, ATP5MF, ATP5MG, ATP5MJ, ATP5MK, ATP5PD, ATP5PF, ATP5PO, ATP6AP2, ATP6V0A1, ATP6V0B, ATP6V0C, ATP6V0D1, ATP6V0E1, ATP6V1F, ATP6V1G1, ATP8B4, ATRX, ATXN2, ATXN7L3B, AURKAIP1, AURKB, B2M, B3GNT2, B4GALT5, BACH1, BAG3, BAG5, BANF1, BASP1, BAX, BAZ1A, BAZ1B, BAZ2B, BCAP29, BCAP31, BCAS2, BCAT1, BCL2A1, BCL3, BCLAF1, BDP1, BHLHE40, BHLHE41, BID, BIN1, BIRC2, BIRC3, BIRC5, BLOC1S1, BLVRB, BMP2K, BOD1L1, BOLA3, BPTF, BRCA2, BRD10, BRD2, BRD7, BRD8, BRI3, BSG, BST1, BST2, BTF3, BTG1, BTG2, BUB3, BZW1, C11orf58, C19orf38, C19orf53, C1GALT1, C1QA, C1QB, C1QBP, C1QC, C1orf122, C1orf162, C2, C3, C3AR1, C5AR1, C5orf24, C6orf62, C9orf72, CAB39, CACUL1, CACYBP, CADM1, CALD1, CALHM6, CALM1, CALM2, CALM3, CALR, CALU, CANX, CAP1, CAPG, CAPN2, CAPZA2, CAPZB, CARD16, CARD19, CARD8, CARHSP1, CASP1, CASP4, CAST, CAT, CBX1, CBX3, CBX4, CBX5, CCDC14, CCDC144A, CCDC152, CCDC170, CCDC18, CCDC47, CCDC50, CCDC82, CCDC88A, CCDC91, CCL2, CCL20, CCL3, CCL3L1, CCL4, CCL4L2, CCL5, CCL8, CCM2, CCNA2, CCNB1, CCNB2, CCND1, CCND2, CCNG2, CCNH, CCNL1, CCNL2, CCPG1, CCR1, CCRL2, CCT2, CCT3, CCT5, CCT7, CCT8, CD109, CD14, CD151, CD163, CD163L1, CD164, CD200R1, CD209, CD28, CD2AP, CD300E, CD300LB, CD302, CD33, CD36, CD37, CD4, CD40, CD44, CD46, CD48, CD52, CD55, CD59, CD63, CD68, CD69, CD74, CD80, CD81, CD82, CD83, CD84, CD9, CD93, CD99, CDA, CDC123, CDC25B, CDC42, CDC42EP3, CDC50A, CDC5L, CDK1, CDK12, CDK13, CDK4, CDK5RAP2, CDKN1A, CDKN1B, CDKN1C, CDKN2AIP, CDKN2C, CDKN2D, CDKN3, CDV3, CEBPA, CEBPB, CEBPD, CEBPG, CEBPZ, CEMIP2, CENPC, CENPE, CENPF, CENPK, CENPM, CENPU, CEP164, CEP170, CEP295, CEP350, CEP55, CEPT1, CFAP97, CFD, CFL1, CFL2, CFLAR, CFP, CGAS, CH25H, CHCHD10, CHCHD2, CHCHD7, CHD4, CHD7, CHD9, CHID1, CHMP1B, CHMP4B, CHORDC1, CHURC1, CIAO2B, CIB1, CIRBP, CITED2, CKAP2, CKAP2L, CKAP5, CKS1B, CKS2, CLEC12A, CLEC2B, CLEC4E, CLEC5A, CLEC7A, CLIC1, CLK1, CLN5, CLN6, CLSPN, CLTA, CLTC, CMC1, CMKLR1, CMTM3, CNDP2, CNOT4, CNPY2, CNRIP1, CNTRL, COLEC12, COLGALT1, COMMD6, COMT, COPE, COPS6, CORO1A, CORO1C, CORO7, COTL1, COX16, COX17, COX20, COX4I1, COX5A, COX5B, COX6A1, COX6B1, COX6C, COX7A2, COX7B, COX7C, COX8A, COXFA4, COXFA4L3, CPD, CPEB4, CPM, CPPED1, CPVL, CR1, CREB1, CREB3L2, CREBL2, CREBRF, CREBZF, CREG1, CREM, CRIP1, CRK, CRYL1, CSF1R, CSF3R, CSGALNACT2, CSH1, CST3, CST6, CSTA, CSTB, CTBS, CTCF, CTNNB1, CTNND1, CTSA, CTSB, CTSC, CTSD, CTSH, CTSL, CTSS, CTSZ, CTTNBP2, CWF19L2, CXCL10, CXCL11, CXCL2, CXCL3, CXCL8, CXCL9, CXCR4, CYB5A, CYBA, CYBB, CYBC1, CYBRD1, CYCS, CYFIP1, CYP20A1, CYP27A1, CYSTM1, CYTH4, DAAM1, DAB2, DAD1, DBI, DCAF12, DCK, DCTN3, DCTN4, DDAH2, DDB1, DDIT3, DDOST, DDX17, DDX18, DDX24, DDX39A, DDX39B, DDX3X, DDX3Y, DDX42, DDX46, DDX5, DDX6, DEGS1, DEK, DELE1, DENND3, DENND4B, DENND5A, DGKZ, DHFR, DHRS3, DHX36, DIAPH1, DIAPH2, DICER1, DIP2A, DIP2B, DIPK2A, DISC1, DISP1, DLGAP5, DMXL2, DNAAF1, DNAAF9, DNAJA1, DNAJA4, DNAJB1, DNAJB11, DNAJB14, DNAJB4, DNAJB6, DNAJC13, DNAJC15, DNAJC21, DNAJC8, DNAJC9, DNASE2, DNMT1, DOCK10, DOCK11, DOK2, DPP7, DPYD, DRAM1, DRAM2, DRAP1, DSC2, DSE, DSTN, DTYMK, DUSP1, DUSP10, DUSP2, DUSP3, DUSP6, DUT, DYNC1H1, DYNC1I2, DYNLL1, DYNLL2, DYNLRB1, DYNLT1, EAF1, ECE1, EDEM1, EDNRB, EEA1, EEF1A1, EEF1B2, EEF1D, EEF2, EFCAB14, EFHD2, EFR3A, EGFL7, EGR1, EGR2, EHD1, EHD4, EI24, EID1, EIF1, EIF1B, EIF2AK2, EIF2S2, EIF2S3, EIF3D, EIF3H, EIF3K, EIF4A2, EIF4A3, EIF4E, EIF4G2, EIF4G3, EIF5, EIF5A, EIF5B, EIF6, ELF1, ELF2, ELL2, ELOB, ELOC, EMB, EMC2, EMC7, EMP1, EMP3, ENG, ENO1, ENPP2, EP300, EPAS1, EPB41L2, EPB41L3, EPHX1, EPM2AIP1, EPN1, EPS15, EPS8, EPSTI1, EREG, ERGIC2, ERH, ERLEC1, ERV3-1, ESF1, ETNK1, ETS1, ETS2, ETV3, ETV5, ETV6, EVI2B, EVI5, EVL, EXOC1, EXOSC8, EZH2, EZR, F13A1, FABP5, FAM107B, FAM111A, FAM133B, FAM13A, FAM20A, FAM20C, FAM53C, FAM91A1, FAR1, FARP1, FAU, FBP1, FBXL3, FCAR, FCER1G, FCGBP, FCGR1A, FCGR2A, FCGR3A, FCGRT, FCHO2, FCHSD2, FCN1, FEM1B, FEZ2, FGD2, FGF13, FGFR1, FGFR1OP2, FGL1, FGL2, FGR, FIS1, FKBP15, FKBP3, FKBP4, FLI1, FLNA, FMN1, FMNL1, FN1, FNBP4, FNDC3B, FNIP2, FOLR2, FOS, FOSB, FOSL2, FPR1, FPR3, FRMD4A, FRMD4B, FSCN1, FTH1, FTL, FUBP1, FUCA1, FUOM, FUS, FXYD5, G0S2, G3BP1, GAA, GABARAP, GABARAPL1, GABARAPL2, GADD45B, GADD45GIP1, GAL3ST4, GALNT1, GAPDH, GAPT, GAPVD1, GAS2L3, GAS6, GASK1B, GATAD1, GATM, GBP1, GBP2, GBP4, GBP5, GCA, GCC2, GCH1, GCHFR, GHITM, GIGYF2, GIMAP1, GIMAP4, GIMAP5, GIMAP6, GIMAP7, GIMAP8, GINM1, GIPC2, GIT2, GK, GLIPR2, GLRX, GLRX5, GLS, GLUL, GM2A, GMFG, GMNN, GNA12, GNA13, GNAI3, GNAS, GNG10, GNG12, GNG2, GNG5, GNPDA1, GOLGA4, GOLGB1, GOLIM4, GON4L, GOPC, GPATCH2L, GPCPD1, GPI, GPNMB, GPR132, GPR137B, GPR155, GPR183, GPR34, GPR84, GPRIN3, GPX3, GPX4, GRAMD1A, GRIN2C, GRINA, GRN, GSN, GSTO1, GSTP1, GTF2A1, GTF2I, GTF3A, GTF3C6, GTSE1, GUK1, GYPC, H1-0, H1-10, H1-2, H1-3, H1-4, H1-5, H2AC11, H2AC20, H2AC6, H2AX, H2AZ1, H2AZ2, H2BC15, H3-3A, H3-3B, H3C2, H3C4, H4C3, HAMP, HAVCR2, HBEGF, HCAR3, HCK, HCST, HDAC9, HEBP2, HELLS, HELZ, HERC2, HERC4, HERC5, HERPUD1, HES4, HEXA, HEXIM1, HGF, HHEX, HIF1A, HINT1, HK2, HLA-A, HLA-B, HLA-C, HLA-DMA, HLA-DMB, HLA-DOA, HLA-DPA1, HLA-DPB1, HLA-DQA1, HLA-DQA2, HLA-DQB1, HLA-DRA, HLA-DRB1, HLA-DRB5, HLA-F, HLX, HM13, HMG20B, HMGA1, HMGB1, HMGB2, HMGB3, HMGN1, HMGN2, HMMR, HMOX1, HNMT, HNRNPA1, HNRNPA2B1, HNRNPAB, HNRNPC, HNRNPD, HNRNPF, HNRNPH1, HNRNPH3, HNRNPM, HNRNPR, HNRNPU, HNRNPUL1, HNRNPUL2, HOOK3, HP1BP3, HPGDS, HRH1, HS3ST1, HSBP1, HSP90AA1, HSP90AB1, HSP90B1, HSPA1A, HSPA1B, HSPA2, HSPA5, HSPA6, HSPA8, HSPA9, HSPB1, HSPD1, HSPE1, HSPH1, HTRA1, ICA1, ICAM1, ICAM3, ICE2, ID2, ID3, IDH1, IDH2, IDI1, IDO1, IER2, IER3, IER5, IER5L, IFI16, IFI27, IFI27L2, IFI30, IFI35, IFI44L, IFI6, IFIH1, IFIT2, IFIT3, IFITM2, IFITM3, IFNAR1, IFNGR2, IFRD1, IFT25, IGF1, IGF2, IGF2BP3, IGFBP3, IGFBP4, IGSF6, IKBKB, IL12RB2, IL18, IL1A, IL1B, IL1RN, IL4I1, IL6R, IL6ST, ILF2, ING1, INPP5D, INSIG1, INTS6, IQGAP2, IRAK1, IRAK3, IRF1, IRF2, IRF2BP2, IRF2BPL, IRF3, IRF7, IRF8, IRF9, IRS2, ISCU, ISG15, ISG20, ITGA5, ITGAM, ITGAX, ITGB1, ITGB1BP1, ITGB2, ITGB5, ITM2B, ITM2C, ITPR2, ITPRIPL2, ITSN1, ITSN2, IVNS1ABP, JAK2, JAML, JARID2, JKAMP, JPT1, JUN, JUNB, JUND, KANK2, KANSL1, KAT6B, KATNBL1, KCNJ5, KCNK6, KCNQ1, KCTD12, KDELR1, KDELR2, KDM5A, KDM6B, KHDRBS1, KIAA0586, KIAA0930, KIDINS220, KIF11, KIF1B, KIF20B, KIF22, KIF2A, KIF5B, KIFC1, KLF2, KLF3, KLF4, KLF6, KMT2A, KMT5A, KNL1, KPNA2, KRR1, KRTCAP2, KTN1, KYNU, LAIR1, LAMP1, LAMP2, LAMTOR4, LAMTOR5, LAP3, LAPTM4A, LAPTM5, LARGE1, LARP1, LARP4, LARP7, LBR, LCP1, LCP2, LDHA, LDHB, LDLR, LDLRAD4, LEPROT, LGALS1, LGALS2, LGALS3, LGALS3BP, LGALS8, LGALS9, LGI2, LGMN, LHFPL2, LILRA5, LILRB2, LILRB4, LILRB5, LIMD2, LIMS1, LIPA, LITAF, LMAN1, LMAN2, LMBRD1, LMNA, LMNB1, LMO2, LMO4, LONP2, LPAR5, LPAR6, LPIN2, LPL, LPP, LRP1, LRPAP1, LRRC4, LRRC58, LRRFIP1, LRRFIP2, LRRK2, LSM14A, LSM3, LSM4, LSM5, LSM7, LSP1, LST1, LTA4H, LTC4S, LTN1, LTV1, LUC7L2, LUC7L3, LUZP1, LY6E, LY86, LY96, LYL1, LYN, LYSMD2, LYST, LYVE1, LYZ, MACF1, MACROH2A1, MAF, MAFB, MAGED2, MAML2, MAN1A1, MAN1C1, MAN2B1, MANF, MAP1LC3B, MAP2K3, MAP3K1, MAP3K11, MAP3K2, MAP3K8, MAP4, MAPK6, MARCKSL1, MARCO, MAT2A, MAZ, MBNL1, MBNL2, MBNL3, MCEMP1, MCL1, MCOLN1, MCRIP2, MCUR1, MDM2, MDM4, ME2, MED10, MED13L, MEF2A, MEF2C, MERTK, MESD, METRNL, METTL9, MFAP1, MFSD1, MFSD12, MGAT4A, MGAT5, MGLL, MGME1, MGST1, MGST2, MGST3, MIA3, MICOS10, MICOS13, MIDN, MIF, MILR1, MIS18BP1, MKI67, MKLN1, MKNK1, MKNK2, MLEC, MLF1, MLXIP, MMP14, MMP19, MNDA, MOB1B, MORF4L1, MORF4L2, MPC2, MPEG1, MPHOSPH8, MPP1, MRAS, MRC1, MRFAP1, MRPL14, MRPL18, MRPL20, MRPL22, MRPL32, MRPL51, MRPL52, MRPS6, MS4A4A, MS4A6A, MS4A7, MSL1, MSN, MSR1, MT-ATP6, MT-CO1, MT-CO3, MT-CYB, MT-ND1, MT-ND2, MT-ND4, MT-ND4L, MT-ND5, MT-ND6, MT2A, MTDH, MTHFR, MTSS1, MTUS1, MX1, MX2, MXD1, MXD4, MYADM, MYC, MYCBP2, MYDGF, MYL12A, MYL12B, MYL6, MYLIP, MYO1C, MYO1E, MYO1G, MYO5A, MYO7A, MYOF, MYSM1, MZT1, MZT2A, MZT2B, N4BP2L2, NAA20, NABP1, NACA, NAF1, NAGA, NAGK, NAIP, NAMPT, NANS, NAP1L1, NAP1L4, NASP, NAV2, NAV3, NBN, NBR1, NCAPD2, NCAPD3, NCAPG, NCEH1, NCF1, NCF2, NCF4, NCK2, NCKAP1L, NCKAP5, NCOA4, NCOA7, NCOR1, NDC80, NDFIP1, NDRG1, NDUFA1, NDUFA11, NDUFA13, NDUFA3, NDUFA6, NDUFA7, NDUFAB1, NDUFB2, NDUFB3, NDUFB4, NDUFB7, NDUFB8, NDUFB9, NDUFC1, NDUFC2, NDUFS4, NDUFS5, NDUFS6, NDUFV2, NECAP2, NEDD8, NEDD9, NEMF, NEU1, NFAT5, NFATC2, NFATC2IP, NFE2L1, NFE2L2, NFIA, NFIC, NFIL3, NFKB1, NFKBIA, NFKBIZ, NGRN, NHLRC3, NHP2, NICOL1, NINJ1, NIPBL, NISCH, NKTR, NLRP3, NME1, NME2, NME4, NMI, NMRK1, NOAZFP, NOL7, NOL8, NOP10, NOP53, NOP56, NOP58, NOTCH2, NPC2, NPHP3, NPL, NPM1, NPTN, NR1D2, NR4A1, NR4A2, NR4A3, NRBP1, NRIP1, NRP1, NRP2, NRROS, NSD1, NSD2, NSD3, NSL1, NUB1, NUCB1, NUCB2, NUCKS1, NUCLEOLIN, NUDC, NUDCD2, NUDT1, NUF2, NUFIP2, NUMB, NUP214, NUP50, NUPR1, NUSAP1, NUTF2, NXF1, OAS1, OAS2, OASL, OAZ1, ODC1, OFD1, OGA, OGFRL1, OLFML2B, OLR1, ORMDL2, OS9, OSBPL11, OSBPL9, OST4, OSTC, OSTF1, OTUD1, OTULINL, OXSR1, P2RY13, P4HA1, P4HB, PA2G4, PABPC1, PAIP2, PALLD, PALM2AKAP2, PAPSS1, PARK7, PARP1, PARP14, PAXBP1, PBRM1, PCBP1, PCDH12, PCF11, PCLAF, PCM1, PCMTD1, PCNA, PCNP, PCNT, PDAP1, PDCD4, PDCD5, PDE4B, PDGFB, PDGFC, PDIA3, PDIA4, PDIA6, PDK4, PDLIM7, PDXK, PEA15, PEAK1, PEBP1, PELI1, PEPD, PER3, PET100, PFDN2, PFDN5, PFKFB3, PFN1, PGAM1, PGD, PGK1, PGRMC1, PGRMC2, PHACTR1, PHACTR2, PHB1, PHF14, PHF19, PHF3, PHIP, PHKB, PHLDA1, PHLDA2, PHPT1, PHYH, PI4K2A, PIAS2, PID1, PIK3C2A, PIK3CG, PIK3IP1, PIK3R1, PIKFYVE, PILRA, PIM3, PIN1, PJA2, PKM, PKN2, PLA2G15, PLAAT4, PLAC8, PLAGL1, PLAU, PLAUR, PLBD1, PLCG2, PLD3, PLEC, PLEK, PLEKHA1, PLEKHG2, PLEKHG5, PLEKHO1, PLIN2, PLK2, PLK3, PLP2, PLTP, PLXDC2, PLXND1, PMAIP1, PMP22, PNISR, PNN, PNP, PNPLA8, PNRC1, PNRC2, POGLUT3, POGZ, POLD4, POLK, POLR1F, POLR2A, POLR2B, POLR2J3, POLR2K, POLR2L, POLR3GL, POMP, PON2, POU2F2, PPA1, PPARG, PPDPF, PPIA, PPIB, PPIF, PPIG, PPIP5K2, PPM1G, PPM1N, PPP1CA, PPP1CC, PPP1R10, PPP1R12A, PPP1R14B, PPP1R15A, PPP3CA, PPP3R1, PPT1, PRAM1, PRC1, PRDM1, PRDX1, PRDX2, PRDX3, PRELID1, PRKACB, PRKAG2, PRKAR1A, PRKCA, PRKCB, PRKDC, PRLR, PRMT2, PRNP, PRP4K, PRPF38B, PRPF40A, PRR11, PRRC2B, PRRC2C, PSAP, PSIP1, PSMA2, PSMA4, PSMA5, PSMA6, PSMA7, PSMB1, PSMB10, PSMB3, PSMB5, PSMB6, PSMB8, PSMB9, PSMC3, PSMC5, PSMD14, PSMD4, PSMD8, PSME1, PSME2, PSMG2, PSTPIP2, PTAFR, PTEN, PTGER2, PTGER4, PTGES3, PTGS2, PTK2B, PTMA, PTMS, PTP4A2, PTPN1, PTPRA, PTPRC, PTPRE, PTPRJ, PTTG1, PTTG1IP, PUM1, PUM2, PURA, PURB, PXDC1, PYGL, PYURF, QKI, QSOX1, RAB13, RAB14, RAB2A, RAB3IL1, RAB5C, RAB5IF, RAB8A, RABAC1, RABEP1, RABGAP1L, RABGEF1, RAC2, RACK1, RAD21, RAD23A, RAD50, RAD51AP1, RALA, RALBP1, RALGPS2, RAN, RANBP1, RANBP2, RANGAP1, RAP1B, RAP2A, RAP2B, RAPGEF1, RAPGEF6, RAPH1, RARA, RASA1, RASA2, RASGEF1B, RASGRP3, RASSF1, RASSF4, RB1, RB1CC1, RBBP4, RBBP6, RBBP7, RBM25, RBM26, RBM3, RBM33, RBM39, RBM47, RBM5, RBM6, RBM8A, RBMS1, RBMX, RBP7, RBPJ, RBX1, RCN2, RCN3, RCSD1, RDX, RECQL, REEP5, REL, RELL1, RELT, RERE, RESF1, RETN, REV1, REXO2, RFC1, RGCC, RGL1, RGL2, RGS1, RGS10, RGS2, RHBDF2, RHEB, RHOA, RHOB, RHOBTB3, RHOC, RHOU, RIF1, RILPL2, RIMKLB, RIN2, RIN3, RIOK3, RIPK2, RIPOR2, RMDN3, RNASE1, RNASE6, RNASET2, RND3, RNF13, RNF149, RNF19A, RNF19B, RNF213, RNF216, RNH1, ROCK1, ROCK2, ROMO1, RPA3, RPL10, RPL10A, RPL11, RPL12, RPL13, RPL14, RPL15, RPL17, RPL18, RPL18A, RPL19, RPL21, RPL22, RPL23, RPL23A, RPL24, RPL26, RPL27, RPL27A, RPL28, RPL29, RPL3, RPL30, RPL31, RPL32, RPL34, RPL35, RPL35A, RPL36, RPL36A, RPL36AL, RPL37, RPL37A, RPL38, RPL39, RPL4, RPL41, RPL5, RPL6, RPL7, RPL7A, RPL7L1, RPL8, RPL9, RPLP0, RPLP1, RPLP2, RPN2, RPP25, RPS10, RPS11, RPS12, RPS13, RPS14, RPS15, RPS15A, RPS16, RPS17, RPS18, RPS19, RPS19BP1, RPS2, RPS20, RPS21, RPS23, RPS24, RPS25, RPS27, RPS27A, RPS27L, RPS28, RPS29, RPS3, RPS3A, RPS4X, RPS4Y1, RPS5, RPS6, RPS7, RPS8, RPS9, RPSA, RRAS, RRBP1, RSAD2, RSBN1L, RSF1, RSRC2, RSRP1, RTF1, RTN4, RUBCNL, RUNX1, RYBP, S100A10, S100A11, S100A12, S100A13, S100A4, S100A6, S100A8, S100A9, SAE1, SAFB2, SAMD9L, SAMSN1, SAP18, SAP30, SARAF, SAT1, SBDS, SCAF11, SCAMP2, SCARB2, SCIN, SCML1, SCN1B, SCN9A, SCO2, SDC2, SDC3, SDC4, SDCCAG8, SDF2L1, SDS, SEC11A, SEC11C, SEC14L1, SEC61B, SEC61G, SEC62, SEL1L, SELENOF, SELENOK, SELENOP, SELENOW, SELL, SELPLG, SEM1, SEMA3C, SEMA6B, SENP6, SENP7, SEPHS2, SEPTIN11, SEPTIN7, SERBP1, SERF2, SERINC1, SERP1, SERPINA1, SERPINB1, SERPINB2, SERPINB6, SERPINB9, SERPINE1, SERPINF1, SERPING1, SERPINH1, SERTAD2, SESN1, SESN3, SET, SETD2, SETDB2, SETX, SF1, SF3B1, SF3B5, SF3B6, SFPQ, SFT2D2, SGK1, SGMS1, SGO2, SGPP1, SH2B3, SH3BGRL3, SH3BP2, SH3BP5, SHISA5, SHMT1, SHPRH, SHTN1, SIAH2, SIGLEC1, SIPA1, SIRPA, SIRT1, SIVA1, SKA2, SKP1, SKP2, SLAMF7, SLAMF8, SLBP, SLC11A1, SLC11A2, SLC12A7, SLC12A9, SLC16A10, SLC16A3, SLC18B1, SLC1A3, SLC1A5, SLC25A24, SLC25A3, SLC25A36, SLC25A37, SLC25A5, SLC25A6, SLC2A3, SLC38A2, SLC38A6, SLC39A1, SLC39A10, SLC39A8, SLC40A1, SLC43A2, SLC43A3, SLC45A4, SLC6A6, SLC7A5, SLC7A8, SLC9A9, SLCO2B1, SLCO3A1, SLF2, SLIRP, SLTM, SMAD3, SMAD7, SMARCA2, SMARCA5, SMARCE1, SMC1A, SMC2, SMC3, SMC4, SMC5, SMCHD1, SMCO4, SMIM15, SMPDL3A, SNAP23, SNN, SNRNP200, SNRNP70, SNRPB, SNRPD1, SNRPD2, SNRPD3, SNRPE, SNRPF, SNRPG, SNU13, SNX10, SNX13, SNX2, SNX29, SNX3, SNX5, SNX6, SOCS3, SOD1, SOD2, SON, SORL1, SP100, SP110, SPAG9, SPATA13, SPATS2L, SPCS1, SPCS2, SPEN, SPIN1, SPP1, SPPL2A, SPRED1, SPTAN1, SPTBN1, SPTLC2, SQOR, SQSTM1, SREK1, SREK1IP1, SRFBP1, SRGAP1, SRGAP2, SRGAP2C, SRGAP3, SRGN, SRI, SRM, SRP14, SRP9, SRRM2, SRSF1, SRSF10, SRSF11, SRSF3, SRSF5, SRSF6, SRSF7, SSB, SSBP1, SSBP2, SSR3, SSR4, ST13, ST14, ST3GAL5, ST6GAL1, STAB1, STAG1, STAT1, STAT3, STING1, STK38L, STMN1, STOM, STX11, STX16, STX2, STX7, STXBP2, SUB1, SUDS3, SUGT1, SULF2, SUMF2, SUMO2, SUN2, SUPT16H, SUZ12, SYK, SYNCRIP, SYNE1, SYNE2, SYNGR2, SYNRG, SYPL1, SYT1, TACC1, TACC3, TAF15, TAF1D, TAF7, TAGAP, TAGLN2, TALDO1, TAMALIN, TAOK1, TAP1, TAPBP, TASL, TBC1D12, TBC1D14, TBC1D15, TBC1D2B, TBC1D4, TBC1D9, TBCA, TBL1XR1, TBXAS1, TCEA1, TCEAL3, TCEAL4, TCF12, TCF4, TCIRG1, TCOF1, TCP1, TECR, TENT2, TENT5A, TERF2IP, TES, TFAM, TFEC, TFRC, TGFBI, TGFBR1, TGFBR2, TGOLN2, THAP2, THBD, THBS1, THRAP3, TIAL1, TIMM13, TIMM8B, TIMP1, TIMP2, TIPARP, TK1, TK2, TKT, TLE3, TLE4, TLE5, TLK1, TLN1, TLNRD1, TLR1, TLR2, TLR4, TLR7, TM2D2, TM7SF3, TM9SF2, TM9SF3, TMA7, TMBIM4, TMBIM6, TMC6, TMC8, TMED10, TMED5, TMED7, TMED9, TMEM106A, TMEM106C, TMEM11, TMEM147, TMEM14C, TMEM160, TMEM165, TMEM176A, TMEM176B, TMEM208, TMEM258, TMEM259, TMEM35B, TMEM37, TMEM59, TMEM70, TMEM9B, TMF1, TMIGD3, TMPO, TMSB10, TMSB4X, TNF, TNFAIP2, TNFAIP3, TNFAIP8, TNFRSF11A, TNFRSF1A, TNFRSF1B, TNFRSF25, TNFSF10, TNFSF13B, TNFSF9, TNIP1, TNRC18, TNRC6A, TNRC6B, TNS3, TOB1, TOB2, TOM1, TOMM5, TOMM6, TOMM7, TOP2A, TOPORS, TOR1AIP1, TOR1AIP2, TP53I13, TP53INP1, TPCN1, TPD52L2, TPI1, TPM1, TPM3, TPM4, TPP2, TPR, TPST2, TPT1, TPX2, TRA2A, TRA2B, TRAF1, TRAM1, TRAPPC1, TRAPPC5, TREM1, TREM2, TRIB1, TRIM22, TRIM28, TRIM38, TRIM8, TRIP11, TRIR, TRPM2, TRPS1, TSC22D1, TSC22D3, TSC22D4, TSPAN3, TSPAN33, TSPAN4, TSPO, TSPYL1, TSPYL2, TTC14, TTC17, TTC3, TTYH3, TUBA1A, TUBA1B, TUBA1C, TUBB, TUBB4B, TUT4, TUT7, TWF2, TXN, TXNDC17, TXNIP, TYMP, TYMS, TYROBP, U2SURP, UACA, UBA2, UBA52, UBB, UBC, UBE2C, UBE2D1, UBE2I, UBE2J1, UBE2L6, UBE2R2, UBE2S, UBL5, UBTF, UBXN4, UGCG, UGP2, UNC50, UNC93B1, UPF2, UPF3A, UPP1, UQCC2, UQCR10, UQCR11, UQCRB, UQCRC1, UQCRH, UQCRQ, USP1, USP12, USP16, USP3, USP36, USP8, USP9Y, USPL1, VAMP5, VAMP8, VASP, VAV1, VCAN, VCP, VCPIP1, VDAC1, VEGFA, VEGFB, VGLL4, VIM, VKORC1, VMP1, VPS13C, VPS29, VPS36, VPS53, VSIG4, VSIR, WAPL, WARS1, WASF2, WASHC4, WASL, WBP2, WDFY2, WDFY3, WDR1, WDR26, WDR74, WDR91, WLS, WSB1, WTAP, WWP1, XAF1, XBP1, XPO1, XRCC5, YBX1, YBX3, YIPF4, YME1L1, YTHDC2, YTHDF1, YTHDF2, YWHAE, YWHAG, YWHAH, YWHAQ, YWHAZ, YY1, ZBTB1, ZBTB10, ZBTB38, ZBTB43, ZBTB7A, ZC3H13, ZC3H14, ZC3HAV1, ZDHHC12, ZEB2, ZFAND2A, ZFHX3, ZFP36, ZFP36L1, ZFP36L2, ZFYVE16, ZMYM2, ZMYND11, ZNF106, ZNF117, ZNF148, ZNF22, ZNF24, ZNF267, ZNF280D, ZNF292, ZNF331, ZNF385A, ZNF503, ZNF518A, ZNF638, ZNF644, ZNF703, ZNF844, ZNHIT1, ZNRF2, ZRANB2, ZWINT, ZYX
Column: jciinsight-8-172658-s011.xlsx-Villous-gene
Caption: Supplemental table 4

Genes (1236): ABCB10, ABCB6, ABHD5, ABLIM1, ACHE, ACKR1, ACSL1, ACSL4, ACSL6, ACTB, ACTG1, ACY3, ADAM17, ADAM28, ADD2, ADGRE2, ADGRG1, ADM, AFF3, AGFG1, AHNAK, AHR, AHSP, AIF1, AK1, AKAP19, ALAD, ALAS2, ALCAM, ALDH2, ALOX5AP, AMMECR1, AMN, ANGPT1, ANK1, ANKRD28, ANKRD9, ANLN, ANP32E, ANPEP, ANXA1, ANXA2, ANXA5, AP1S2, AP3M2, APLP2, APOBEC3A, AQP1, AQP3, AQP9, AREG, ARHGAP11A, ARHGAP24, ARHGEF12, ARID3A, ARID5B, ARL4A, ARL4C, ARL6IP1, ARPC1B, ARRDC3, ART4, ASAH1, ASGR2, ASPM, ATAD2, ATAD5, ATF3, ATP13A3, ATP1B2, ATP1B3, ATP2B1, ATP5IF1, ATP6V0A1, ATP6V0B, AURKA, AURKB, AVP, B3GNT5, B3GNT7, B4GALT5, BAALC, BACH1, BANK1, BASP1, BATF3, BCL11A, BCL11B, BCL2, BCL2A1, BCL2L1, BCL6, BCL7A, BEX2, BEX3, BHLHE40, BICDL1, BID, BIRC3, BIRC5, BLK, BLNK, BLVRB, BOLA3, BPGM, BRCA1, BRCA2, BRI3, BSG, BST1, BUB1, C12orf75, C19orf38, C1QA, C1QB, C1QTNF4, C1orf162, C1orf21, C5AR1, C5AR2, CA1, CA2, CA8, CALD1, CALHM6, CALR, CAMK1, CAMK4, CAPG, CARD16, CARD19, CASP1, CAT, CAVIN1, CAVIN2, CCDC191, CCDC34, CCDC50, CCDC88A, CCL3, CCL3L1, CCL4, CCL4L2, CCL5, CCNA2, CCNB1, CCNB2, CCR1, CCR7, CD14, CD160, CD163, CD19, CD1C, CD2, CD22, CD24, CD247, CD27, CD300E, CD300LF, CD302, CD33, CD34, CD36, CD3D, CD3E, CD3G, CD4, CD40, CD44, CD52, CD58, CD59, CD6, CD63, CD68, CD69, CD7, CD74, CD79A, CD79B, CD82, CD83, CD86, CD8A, CD8B, CD9, CD93, CDA, CDC20, CDC42BPA, CDC42EP3, CDC6, CDCA2, CDCA8, CDK1, CDK2AP1, CDK6, CDKN1A, CDKN1C, CDKN3, CEBPA, CEBPB, CEBPD, CEMIP2, CENPE, CENPF, CENPK, CENPM, CENPN, CENPU, CENPW, CEP290, CEP78, CES1, CFD, CFL1, CFP, CHMP1B, CHP1, CIB2, CIITA, CIMAP1B, CIT, CITED2, CKAP2, CKAP2L, CKAP4, CKB, CKS1B, CKS2, CLEC10A, CLEC12A, CLEC2D, CLEC4A, CLEC4C, CLEC4E, CLEC7A, CLIC1, CLIC3, CLSPN, CMAS, CMC1, CMPK2, CNPY3, COBLL1, COL19A1, COL6A2, COQ7, CORO1B, CORO1C, COTL1, COXFA4L3, CPD, CPEB4, CPNE5, CPOX, CPPED1, CPVL, CR1, CR1L, CRB1, CREB5, CREG1, CREM, CRHBP, CRIP1, CRISPLD2, CRTAP, CRYGD, CSF1R, CSF2RA, CSF3R, CSKMT, CST3, CST7, CSTA, CSTB, CTNNB1, CTSB, CTSD, CTSH, CTSL, CTSS, CTSW, CTSZ, CXCL16, CXCL2, CXCL8, CXCR3, CXCR5, CXXC5, CYBA, CYBB, CYP1B1, CYP27A1, CYP46A1, CYRIA, CYTL1, DAAM1, DAB2, DAPP1, DCAF12, DDAH2, DDIT4, DENND3, DEPDC1, DEPDC1B, DERL3, DHFR, DIAPH3, DIPK1B, DLGAP5, DMTN, DMXL2, DNAJA4, DNAJC9, DNASE1L3, DOCK5, DPM2, DPPA4, DPYSL2, DSC2, DSE, DSTN, DTL, DUSP1, DUSP2, DUSP4, DUSP5, DUSP6, DUT, DYNLL1, DYRK3, E2F2, E2F8, EAF1, EBF1, EBPL, ECT2, EFHD2, EGFL7, EGR1, EHD1, EHD4, EIF2AK1, EIF4A3, ELL2, EMILIN2, EMP3, ENHO, ENO1, ENTPD1, EPB41L3, EPB42, EPOR, EPSTI1, EREG, ERFE, ERMAP, ESAM, ESCO2, ETS1, ETS2, ETV3, ETV6, EVI2B, EZR, F13A1, FABP5, FAM117A, FAXDC2, FBP1, FBXO5, FCAR, FCER1A, FCER1G, FCER2, FCGR2A, FCGR2B, FCGR3A, FCGRT, FCN1, FCRL1, FCRL2, FCRL5, FCRL6, FCRLA, FECH, FGD4, FGFBP2, FGL2, FGR, FHDC1, FHL1, FKBP11, FLNA, FLT3, FOLR3, FOS, FOSB, FOSL2, FOXO3, FPR1, FRMD4B, FTH1, FTL, FXYD2, G0S2, GABARAP, GABARAPL1, GADD45A, GADD45B, GALNT4, GAPDH, GAPT, GAS6, GAS7, GASK1B, GATA1, GATA2, GATA3, GBP4, GBP5, GCA, GCLM, GFI1B, GIMAP7, GINS2, GK5, GKN2, GLRX5, GLUL, GM2A, GMNN, GMPR, GNA15, GNAI1, GNG11, GNG5, GNG7, GNLY, GNS, GP1BB, GP9, GPCPD1, GPR183, GPR65, GPRIN3, GPSM2, GRINA, GRK3, GRN, GSN, GSTO1, GSTP1, GTSE1, GUCY1A1, GYPA, GYPB, GYPC, GYPE, GZMA, GZMB, GZMH, GZMK, GZMM, H1-0, H1-10, H1-2, H1-3, H1-4, H1-5, H2AC11, H2AC12, H2AC14, H2AC16, H2AC6, H2AZ1, H2BC9, H3C2, H3C4, H3C7, H3C8, H4C11, H4C3, HAGH, HAVCR2, HBA1, HBA2, HBB, HBD, HBEGF, HBG1, HBG2, HBM, HBQ1, HBZ, HCAR3, HCK, HEBP1, HELLS, HEMGN, HERC5, HERPUD1, HES1, HES4, HES6, HIF1A, HJURP, HLA-DMA, HLA-DMB, HLA-DPA1, HLA-DPB1, HLA-DQA1, HLA-DQB1, HLA-DRA, HLA-DRB1, HLA-DRB5, HLTF, HLX, HMBS, HMGA1, HMGA2, HMGB2, HMGB3, HMGN5, HMMR, HMOX1, HNMT, HOPX, HP, HPGD, HRH2, HRK, HS3ST1, HSBP1, HSP90AB1, HSP90B1, HSPA1A, HSPA1B, HSPA5, HSPB1, HSPD1, HTR1F, ICAM1, ICOS, ICOSLG, ID1, ID2, ID3, IDH2, IER2, IER3, IER5L, IFI30, IFI6, IFIH1, IFIT1B, IFIT2, IFIT3, IFITM1, IFITM2, IFITM3, IFNG, IFNGR2, IGF2BP2, IGFBP4, IGFBP7, IGLL1, IGSF6, IKZF3, IL10RA, IL13RA1, IL18, IL18R1, IL18RAP, IL1B, IL1R1, IL1R2, IL1RN, IL2RB, IL32, IL3RA, IL40, IL6R, IL7R, IMPDH2, INSIG1, IRAK3, IRF1, IRF2BP2, IRF4, IRF7, IRF8, ISG15, ISG20, ITGA5, ITGA6, ITGAX, ITGB1, ITGB2, ITM2A, ITM2C, ITSN1, JAG1, JAML, JARID2, JCHAIN, JDP2, JUN, JUNB, KCNH2, KCNK6, KCTD12, KEL, KIAA1586, KIF11, KIF13A, KIF15, KIF20A, KIF20B, KIF23, KIF4A, KIR2DL3, KLF1, KLF10, KLF4, KLF6, KLF9, KLRB1, KLRC1, KLRC2, KLRC3, KLRD1, KLRF1, KLRG1, KLRK1, KNL1, KRT1, KYNU, LACTB, LAIR2, LAMP5, LAPTM4B, LAPTM5, LCN2, LCP1, LCP2, LDHB, LDLRAD4, LEF1, LGALS1, LGALS2, LGALS3, LGMN, LILRA1, LILRA2, LILRA4, LILRA5, LILRB1, LILRB2, LILRB3, LILRB4, LIME1, LIMS1, LIPA, LMNA, LMO2, LRG1, LRP1, LRRC25, LRRC26, LRRCC1, LRRK2, LRRN3, LST1, LTA4H, LTB, LXN, LY86, LYAR, LYL1, LYN, LYZ, MACIR, MACROH2A1, MAD2L1, MAF, MAFB, MAFF, MAFG, MAL, MAP1A, MAP2K3, MAP3K20, MAP3K8, MAP4K4, MAP7, MAPK6, MARCKS, MARCO, MATK, MBOAT2, MBOAT7, MCEMP1, MCL1, MCM4, MCM7, MCOLN2, MCTP2, MDK, MED13L, MEF2C, MEGF9, MEIS1, METRNL, MGAT1, MGLL, MGST1, MGST3, MICAL3, MIDN, MIMS2, MINPP1, MKI67, MKNK2, MLLT3, MMRN1, MNDA, MPEG1, MPP1, MRC2, MS4A1, MS4A6A, MS4A7, MSI2, MSRB3, MT-CO1, MT1E, MT2A, MTSS1, MX1, MXD1, MYADM, MYB, MYBL1, MYBL2, MYC, MYCT1, MYH10, MYL4, MYO1C, MYO1F, MYO1G, MZB1, NAA38, NAMPT, NASP, NCAM1, NCAPG, NCAPG2, NCEH1, NCF1, NCF2, NCOA4, NCOR2, NCR3, NDC80, NDRG1, NEIL1, NELL2, NEU1, NFE2, NFIA, NFIL3, NFIX, NFKBIA, NFKBID, NFKBIZ, NHLRC4, NIBAN1, NIBAN3, NINJ1, NKAIN2, NKG7, NLRP3, NME2, NME4, NOD2, NOPCHAP1, NOSIP, NPC2, NPDC1, NPM1, NPR3, NR4A1, NR4A2, NRARP, NREP, NRGN, NRIP1, NRIP3, NUCB2, NUF2, NUSAP1, OAS3, OASL, OAT, OAZ1, OCIAD2, ODC1, OGFRL1, OSBP2, OSM, OTUD1, OTULIN, OXNAD1, P2RX4, P2RX5, P2RY13, P2RY14, PACSIN1, PADI4, PAPSS2, PARP14, PASK, PAWR, PAX5, PBX1, PCDH9, PCLAF, PCNA, PDE4B, PDLIM1, PEA15, PECAM1, PELI1, PFKFB3, PGD, PHACTR1, PHIP, PHLDA1, PHLDA2, PID1, PIK3AP1, PIK3R1, PILRA, PIM1, PKIG, PKMYT1, PLAC8, PLAUR, PLBD1, PLD4, PLEK, PLEKHG1, PLEKHO2, PLIN2, PLK1, PLP2, PLSCR1, PLXDC2, PMAIP1, PNP, POU2AF1, POU2F2, PPIF, PPM1N, PPME1, PPP1R14A, PPP1R14B, PPT1, PRAM1, PRC1, PRDM1, PRDM16, PRDX1, PRDX2, PRELID1, PRF1, PRG2, PRKAG2, PRKAR2B, PRMT2IP, PROC, PROK2, PROM1, PRR11, PRSS23, PRSS57, PRXL2A, PSAP, PTAFR, PTCH2, PTCRA, PTGDR, PTGDS, PTGER2, PTGER4, PTGS2, PTMS, PTPRE, PTTG1, PTX3, PYCARD, PYHIN1, QPCT, QSOX1, RAB11FIP1, RAB13, RAB20, RAB27B, RAB31, RAB32, RAB6B, RABGEF1, RAD23A, RAD51AP1, RALGPS2, RAP1GAP, RAP2B, RASD1, RASGEF1B, RBM47, RBP7, RBPMS, RCAN3, RETN, RFESD, RFLNB, RGCC, RGS1, RGS10, RGS16, RGS18, RGS2, RHAG, RHCE, RHOB, RHOC, RILPL2, RIPK2, RIPOR3, RIT1, RNF125, RNF130, RNF144B, RNF19B, RORA, RPA3, RPS18, RRAS, RRM2, RSAD2, RTKN2, RUNX1, RUNX2, RUNX3, RXRA, S100A10, S100A11, S100A12, S100A4, S100A6, S100A8, S100A9, S100B, S100P, S1PR3, S1PR5, SAMD3, SAMD9, SAMHD1, SAMSN1, SASH1, SAT1, SCN9A, SCO2, SCPEP1, SCT, SELENBP1, SEMA7A, SEPTIN11, SERPINA1, SERPINB1, SERPINB2, SERPINB6, SERPINB9, SERPINF1, SESN3, SGK1, SGO1, SGO2, SH2B3, SH2D1B, SH3BGRL3, SH3BP2, SH3BP5, SHCBP1, SHTN1, SIGLEC10, SIRPA, SIRPB1, SKA2, SLA, SLA2, SLAMF7, SLC11A1, SLC14A1, SLC15A3, SLC15A4, SLC1A5, SLC22A16, SLC24A4, SLC25A37, SLC25A39, SLC2A1, SLC2A3, SLC2A6, SLC31A2, SLC38A5, SLC40A1, SLC43A1, SLC43A2, SLC4A1, SLC6A6, SLC6A9, SLC7A11, SLC7A7, SLC8A1, SMC2, SMC4, SMIM1, SMIM14, SMIM24, SMIM3, SMIM5, SMOX, SMPD3, SNAI1, SNCA, SNX10, SNX18, SOCS2, SOCS3, SOD2, SOX4, SOX6, SP140, SPAG9, SPHK1, SPI1, SPIB, SPINK2, SPN, SPON2, SPTA1, SPTB, SPTBN1, SRGN, ST6GALNAC4, ST8SIA6, STMN1, STOM, STRADB, STRBP, STX11, STXBP2, SULF2, SULT1C4, SWAP70, SYK, SYNE1, SYNE2, SYNGR1, SYNGR2, SYTL3, TAL1, TALDO1, TAMALIN, TBX21, TCEAL4, TCF4, TCF7, TCF7L2, TCL1A, TCOF1, TENT5A, TENT5C, TESC, TET2, TFDP1, TFEC, TFPI, TFR2, TFRC, TGFBI, TGFBR3, THBD, THBS1, THEMIS2, TIGIT, TIMP1, TIMP2, TIMP3, TIPARP, TK1, TKT, TLCD4, TLE1, TLE3, TLR2, TLR4, TMCC2, TMEM107, TMEM14B, TMEM14C, TMEM156, TMEM170B, TMEM176A, TMEM176B, TMEM40, TMOD1, TMPO, TMPRSS9, TNF, TNFAIP2, TNFAIP3, TNFAIP8, TNFRSF13C, TNFRSF18, TNFRSF1B, TNFRSF4, TNFSF13B, TNFSF9, TNS1, TOB1, TOP1, TOP2A, TP53INP1, TPD52, TPD52L2, TPI1, TPM1, TPM2, TPM4, TPP1, TPPP3, TPX2, TRAF4, TRAK2, TREM1, TRIB1, TRIM10, TRIM38, TRIM58, TRIM59, TROAP, TSPAN13, TSPAN33, TSPAN5, TSPO, TSPO2, TSPYL2, TTC38, TTK, TTLL10, TTN, TTYH3, TUBA1A, TUBA1B, TUBA1C, TUBA4A, TUBB, TUBB1, TUBB2A, TUBB4B, TUBB6, TUBG1, TXK, TXN, TYMP, TYMS, TYROBP, UBAC1, UBB, UBE2C, UBE2D1, UBE2S, UBE2T, UPP1, UROD, UROS, VASH2, VASP, VCAN, VEGFA, VIM, VMP1, VNN2, VPREB3, VSIR, WARS1, WDFY2, WDR76, WEE1, XAF1, XCL1, XCL2, XK, XPO7, YBX3, YPEL4, YWHAH, ZBP1, ZBTB16, ZBTB43, ZBTB7A, ZC3HAV1, ZEB2, ZFAND5, ZFHX3, ZFP36, ZFP36L1, ZFP36L2, ZFYVE16, ZMIZ1, ZNF331, ZNF385A, ZNF683, ZNF703, ZNF711, ZWINT, ZYX
Column: jciinsight-8-172658-s011.xlsx-UCBMC-gene
Caption: Supplemental table 4

Paper: PMC10629812 (part 2 of 2)
